Paper: PMC4482623 (part 3 of 41)
Source: Rummagene, which extracts columns of genes from supplementary tables. Genes are given as human symbols even where the study used another organism, and not in the table's order.

Column: pone.0130743.s008.xls-Top_10-Unnamed_2
Genes (648): ABCF1 ACLY ACTL6A ADNP AEBP2 AFDN AGO2 AGPAT5 AHCTF1 AHI1 ALYREF ANLN ANP32B ANXA2 ANXA5 ANXA7 APEX1 APRT AQR ARC ARID1A ARL2 ASCC3 ASH2L ATAD2 AXIN1 BAX BAZ1A BAZ1B BCLAF1 BMI1 BMP2K BOP1 BPTF BRAF BRCA1 BUB3 CACYBP CAMK2A CAND1 CAND2 CAPN2 CARM1 CBL CBLB CBR1 CBX1 CBX8 CCAR1 CCT4 CCT5 CDC5L CDH1 CDH2 CEBPZ CEP290 CFL1 CHD4 CHD7 CHMP1A CLIC1 CLK3 COPG1 COPS3 COPS8 COTL1 CPSF1 CPSF2 CPSF3 CPSF6 CRK CRNKL1 CSE1L CSF1R CSNK1E CSNK2A1 CSRP1 CSRP2 CTBP2 CTCF CTNND1 CUL3 CUL4B CUL7 DCAF1 DDB1 DDX1 DDX17 DDX18 DDX19A DDX21 DDX24 DDX27 DDX39A DDX3X DDX41 DDX42 DDX47 DDX5 DDX50 DDX51 DDX52 DDX54 DDX56 DHX15 DHX33 DHX36 DHX9 DIDO1 DIMT1 DIS3 DKC1 DKK1 DLG2 DLG3 DLG4 DLGAP1 DMAP1 DMRT2 DNM2 DNMT1 DNMT3A DNMT3B DNMT3L DPF2 DSP DUSP3 EBNA1BP2 EED EEF1A1 EFTUD2 EHMT1 EHMT2 EIF2S1 EIF3A EIF3E EIF3G EIF3K EIF3L EIF4A3 EIF5A EIF6 ELAVL1 ELOC ELP1 EMG1 ENY2 EP300 EP400 EPN1 EPS15L1 EPS8 ERCC3 ESRRB EWSR1 EXOSC10 EXOSC4 EZH1 EZH2 EZR FAF1 FANCD2 FBL FBXO11 FBXO32 FCF1 FERMT2 FIZ1 FLII FLNC FOXP3 FRG1 FTO FTSJ3 FUS FXR1 GATA1 GATA4 GATAD2A GATAD2B GEMIN7 GET3 GNAI2 GNL3 GOLPH3 GPX4 GRIN1 GRIN2A GRIN2B GRIN2C GRM1 GSTP1 GTF3C1 GTPBP4 H1-2 H1-4 H2AC20 H2BC14 HADHA HCFC1 HDAC1 HDAC2 HDAC3 HDLBP HELLS HERC2 HIP1 HNRNPA0 HNRNPA1 HNRNPA2B1 HNRNPC HNRNPD HNRNPF HNRNPH2 HNRNPK HNRNPL HNRNPLL HNRNPM HNRNPU HNRNPUL2 HOMER2 HSPA5 HSPH1 HUWE1 IARS1 IGF2BP1 IGF2BP2 IK IKZF1 ILF2 ILF3 IMP3 IMP4 IMPA1 IMPDH2 INTS1 INTS3 INTS7 INTS8 INVS IPO4 IPO5 IPO7 IPO9 IQCB1 IQGAP1 ISG20L2 JARID2 JUN JUP KDM2B KIF18B KIF20B KIF4A KPNA1 KPNA4 KPNA6 KPNB1 KRR1 KRT1 KRT10 KRT14 KRT15 KRT16 KRT17 KRT18 KRT2 KRT5 KRT6A KRT73 KRT76 KRT77 KRT78 KRT9 L3MBTL2 LAS1L LBR LCK LGALS1 LIG1 LIG3 LMNB1 LRP1 LRPPRC LUC7L MAD1L1 MAD2L1 MAGOH MAK16 MAN1A2 MAP2K1 MAP2K2 MAPK1 MAPK3 MARK2 MATR3 MAX MBD3 MBP MCM2 MCM3 MCM4 MCM5 MCM6 MEN1 MGA MKS1 MORC3 MORF4L1 MRE11 MRTO4 MSH2 MSH3 MSH6 MTA2 MTF2 MTREX MVP MYBBP1A MYCBP2 MYH10 MYH9 MYOD1 NACC1 NANOG NAP1L1 NAT10 NBR1 NCAPD2 NCAPD3 NCOA5 NDC1 NEK9 NFE2 NFKB2 NHP2 NIFK NIPBL NKRF NOC3L NOC4L NOL10 NOL11 NOL6 NOM1 NONO NOP10 NOP14 NOP2 NOP58 NOS1 NPHP1 NPHP4 NPM1 NPM3 NR0B1 NRM NSD1 NSD2 NSF NSUN2 NUB1 NUCLEOLIN NUMB NUP107 NUP133 NUP155 NUP160 NUP188 NUP214 NUP85 NUP88 NUP93 NVL NXF1 NXN OGT OLA1 PABPC1 PAK2 PARP1 PATJ PBRM1 PCBP1 PCBP2 PCGF1 PCGF2 PCGF5 PCGF6 PCM1 PCNA PDCD11 PDLIM1 PDS5A PDS5B PEG3 PES1 PEX1 PHC1 PHF5A PICALM PIK3R1 PIP4K2C PKM PLCB1 PLCG1 PLK1 PML PNN PNO1 POGZ POLD1 POLR2A POLR2B POLR2H POU5F1 PPHLN1 PPP1CA PPP1CB PPP1CC PPP1R7 PPP1R9B PPP2CA PPP2CB PPP2R5C PRKAA1 PRKACA PRKAG1 PRKAR2B PRKCB PRKDC PRMT5 PRPF19 PRPF6 PRPF8 PRUNE1 PSMA5 PSMC1 PSMC2 PSMC4 PSMG2 PSPC1 PTBP1 PTGES3 PTK2B PTPN14 PUF60 PWP2 RAB3GAP1 RACK1 RAD21 RAD23B RAD50 RAF1 RAI14 RAN RANBP2 RANGAP1 RAP1A RARA RARS1 RB1 RBBP4 RBBP7 RBM14 RBM19 RBM28 RBM39 RBM5 RBM8A RCL1 RELA REST RFC4 RFC5 RHEB RHOC RIF1 RING1 RNF10 RNF2 RPGRIP1L RPL23A RPL4 RPL5 RPN2 RPS27 RPS6KA1 RPS6KA4 RPSA RRP12 RRP15 RRP9 RRS1 RUNX1 RUVBL1 RUVBL2 RYBP SALL1 SALL3 SALL4 SART1 SETX SF3A1 SF3B1 SF3B3 SFPQ SFRP1 SFRP2 SGO2 SH3BP4 SHANK2 SHC1 SIN3A SLC25A10 SLC2A1 SLTM SMAD2 SMAD3 SMAD4 SMARCA1 SMARCA2 SMARCA4 SMARCAD1 SMARCB1 SMARCC1 SMARCC2 SMARCD1 SMARCE1 SMC1A SMC2 SMC3 SMC4 SMC5 SMCHD1 SMU1 SMURF1 SNCA SND1 SNRPD1 SNRPD3 SNRPF SNRPG SNX6 SON SOX2 SP1 SRC SRP68 SRRM1 SRRT SSB SSRP1 STAG1 STAG2 STAT3 STK38 STK4 STON2 STUB1 SUMO1 SUPT16H SUPT5H SUPT6H SUZ12 SVIL SYMPK SYNCRIP TARDBP TBL1XR1 TBL3 TCF3 TCP1 TENT2 TET1 TEX10 TFIP11 THRAP3 TIMM50 TJP2 TNPO1 TNPO3 TOP1 TOP2A TPT1 TRIM25 TRIM28 TRIM35 TRRAP TSEN15 TUBA1A TUBA1B TUBA4A TUBB TUBG1 TUBGCP2 TXNL1 U2AF1 U2AF2 UBA2 UBC UBE2I UBE2N UBE2Z UBE3C UBE4B UBR4 UMPS UNC45A UPF1 URB1 USP21 USP48 UTP18 UTP20 UTP6 VCP VPS25 WAPL WDR12 WDR18 WDR3 WDR33 WDR43 WDR5 WIZ WNT3A WTAP XAB2 XPO1 XPO4 XPO5 XPO7 XPOT XRCC1 XRN2 YBX1 YLPM1 YWHAB YY1 ZBTB2 ZCCHC8 ZFP42 ZFP91 ZFR ZMYM2 ZNF219 ZW10

Column: pone.0130743.s008.xls-Top_10-Unnamed_3
Genes (650): ABCF1 ACLY ACTB ACTL6A ACTN1 ACTN4 ADNP AEBP2 AFDN AGO2 AGPAT5 AHCTF1 AKAP8 ALYREF ANLN ANP32B ANXA5 ANXA7 APEX1 APRT AQR ARID1A ARID3B ARL2 ASCC3 ASH2L ATAD2 ATP6V0A1 BAX BAZ1A BAZ1B BCLAF1 BMI1 BMP2K BOP1 BPTF BRAF BRCA1 BUB3 CACYBP CAND1 CAND2 CAPN2 CARM1 CBLB CBR1 CBX1 CBX8 CCAR1 CCT2 CCT4 CCT5 CDC5L CEBPZ CEP290 CFL1 CHCHD3 CHD4 CHD5 CHD7 CHMP1A CLIC1 CLK3 COPG1 COPS3 COPS8 COTL1 CPSF1 CPSF2 CPSF3 CPSF6 CRNKL1 CSE1L CSNK1E CSNK2A1 CSRP1 CSRP2 CTBP2 CTCF CTNNB1 CTNND1 CUL3 CUL4B CUL7 DAB2 DCAF1 DDB1 DDX1 DDX17 DDX18 DDX19A DDX21 DDX24 DDX27 DDX39A DDX3X DDX41 DDX42 DDX47 DDX5 DDX50 DDX51 DDX52 DDX54 DDX56 DHX15 DHX33 DHX36 DHX9 DIDO1 DIMT1 DIS3 DKC1 DMAP1 DMRT2 DNAJB11 DNM2 DNMT1 DNMT3A DNMT3B DNMT3L DPF2 DUSP3 DYNLL1 EBNA1BP2 EED EEF1A1 EFTUD2 EHMT1 EHMT2 EIF2S1 EIF3A EIF3E EIF3G EIF3K EIF3L EIF4A3 EIF5A EIF6 ELAVL1 ELOC ELP1 EMG1 ENY2 EP300 EP400 EPN1 EPS15L1 ERCC3 ESRRB EWSR1 EXOSC10 EXOSC4 EZH1 EZH2 EZR FAF1 FANCD2 FBL FBXO11 FBXO32 FCF1 FERMT2 FIZ1 FLII FLNA FOXP3 FRG1 FTO FTSJ3 FUS FXR1 GATA1 GATA4 GATAD2A GATAD2B GEMIN7 GET3 GNAI2 GNL3 GOLPH3 GPX4 GSK3B GSTP1 GTF2E1 GTF3C1 GTPBP4 H1-2 H1-4 H2AC20 H2BC14 HADHA HCFC1 HDAC1 HDAC2 HDAC3 HDLBP HELLS HERC2 HIP1 HIRA HNRNPA0 HNRNPA1 HNRNPA2B1 HNRNPC HNRNPD HNRNPF HNRNPH1 HNRNPH2 HNRNPK HNRNPL HNRNPLL HNRNPM HNRNPU HNRNPUL2 HSPA1B HSPA5 HSPA8 HSPA9 HSPH1 HTT HUWE1 IARS1 IGF2BP1 IGF2BP2 IK IKZF1 ILF2 ILF3 IMP3 IMP4 IMPA1 IMPDH2 INTS1 INTS3 INTS7 INTS8 INVS IPO4 IPO5 IPO7 IPO9 IQGAP1 ISG20L2 JARID2 JUN KAT8 KDM2B KIF18B KIF20B KIF2C KIF4A KNTC1 KPNA1 KPNA4 KPNA6 KPNB1 KRR1 KRT18 KRT8 L3MBTL2 LAS1L LBR LGALS1 LIG1 LIG3 LMNA LMNB1 LRPPRC LUC7L MAD1L1 MAD2L1 MAGOH MAK16 MAN1A2 MAP2K1 MAPK1 MARK2 MATR3 MAX MBD3 MCM2 MCM3 MCM4 MCM5 MCM6 MCM7 MDM2 MEN1 MGA MGST3 MMS19 MORC3 MORF4L1 MRE11 MRTO4 MSH2 MSH3 MSH6 MTA1 MTA2 MTF2 MTREX MVP MYBBP1A MYCBP2 MYH9 MYO1C MYO6 MYOD1 NACC1 NANOG NAP1L1 NAT10 NCAPD2 NCAPD3 NCOA5 NCOR1 NDC1 NDUFA13 NEDD4 NEK9 NFE2 NFKB2 NHP2 NIFK NIPBL NKRF NOC3L NOC4L NOL10 NOL11 NOL6 NOM1 NONO NOP10 NOP14 NOP2 NOP58 NPM1 NPM3 NR0B1 NRM NSD1 NSD2 NSUN2 NUB1 NUCLEOLIN NUMA1 NUMB NUP107 NUP133 NUP155 NUP160 NUP188 NUP214 NUP85 NUP88 NUP93 NVL NXF1 NXN OGT OLA1 PABPC1 PAK2 PARP1 PBRM1 PCBP1 PCBP2 PCGF1 PCGF2 PCGF5 PCGF6 PCM1 PCNA PDCD11 PDLIM1 PDS5A PDS5B PEG3 PES1 PEX1 PFN1 PHB2 PHC1 PHC2 PHF5A PICALM PIK3C2A PIP4K2C PKM PLCB1 PLK1 PML PNN PNO1 POGZ POLD1 POLR2A POLR2B POLR2H POU5F1 PPHLN1 PPP1CA PPP1CB PPP1CC PPP1R7 PPP1R9B PPP2CB PPP2R5C PRDX1 PRKAA1 PRKAG1 PRKDC PRMT5 PRPF19 PRPF6 PRPF8 PRUNE1 PSMA5 PSMC1 PSMC2 PSMC4 PSMG2 PSPC1 PTBP1 PTGES3 PTK2B PTPN14 PUF60 PWP2 RAB3GAP1 RACK1 RAD21 RAD23B RAD50 RAI14 RAN RANBP2 RANGAP1 RARA RARS1 RB1 RBBP4 RBBP7 RBM14 RBM19 RBM28 RBM39 RBM5 RBM8A RCL1 RCOR2 RELA REST RFC4 RFC5 RHEB RHOC RIF1 RING1 RNF10 RNF2 RPL10 RPL23 RPL23A RPL3 RPL4 RPL5 RPL6 RPL9 RPLP0 RPN2 RPS10 RPS14 RPS24 RPS25 RPS27 RPS3 RPS3A RPS6KA1 RPS6KA4 RPS7 RPS9 RPSA RRP12 RRP15 RRP1B RRP9 RRS1 RUNX1 RUVBL1 RUVBL2 RYBP SALL1 SALL3 SALL4 SAP130 SART1 SERBP1 SET SETX SF3A1 SF3B1 SF3B3 SFPQ SGO2 SH3BP4 SIN3A SLC25A10 SLC25A22 SLC2A1 SLTM SMAD2 SMAD3 SMAD4 SMARCA1 SMARCA2 SMARCA4 SMARCAD1 SMARCB1 SMARCC1 SMARCC2 SMARCD1 SMARCE1 SMC1A SMC2 SMC3 SMC4 SMC5 SMCHD1 SMU1 SMURF1 SNCA SND1 SNRPD1 SNRPD3 SNRPF SNRPG SNX6 SOD1 SON SOX2 SP1 SQSTM1 SRP68 SRP72 SRRM1 SRRT SSB SSRP1 STAG1 STAG2 STAT3 STK38 STK4 STON2 STUB1 SUMO1 SUPT16H SUPT5H SUPT6H SUZ12 SVIL SYMPK SYNCRIP TARDBP TBL1XR1 TBL3 TBP TCF3 TCP1 TENT2 TET1 TEX10 TFIP11 THRAP3 TIMM50 TJP2 TNPO1 TNPO3 TOP1 TOP2A TPT1 TRAF6 TRIM25 TRIM28 TRIM35 TRRAP TSEN15 TTN TUBB TUBG1 TUBGCP2 TXNL1 U2AF1 U2AF2 UBA2 UBC UBE2I UBE2N UBE2Z UBE3C UBE4B UBQLN1 UBR4 UBTF UMPS UNC45A UPF1 URB1 USP21 USP48 UTP18 UTP20 UTP6 VCP VPS25 WAPL WDR12 WDR18 WDR3 WDR33 WDR43 WDR5 WIZ WTAP XAB2 XPO1 XPO4 XPO5 XPO7 XPOT XRCC1 XRN2 YBX1 YLPM1 YWHAB YWHAZ YY1 ZBTB2 ZCCHC8 ZFP42 ZFP91 ZFPM1 ZFR ZMYM2 ZNF219 ZW10

Column: pone.0130743.s008.xls-Top_10-Unnamed_4
Genes (650): ABL1 ABRAXAS2 ACTB ACVR1 AFDN AFF2 AGAP2 AHR AKAP8 AKT1 ALOX5 ALX4 ANAPC5 ANAPC7 AP2B1 APC APEX1 APLP2 AR ARID1A ARIH2 ASH2L ATF2 ATF4 ATF7IP ATM ATN1 ATP6V1A ATXN1 ATXN3 AURKA AURKB BAP1 BAX BCL10 BCL2 BCL6 BCLAF1 BIRC2 BMAL1 BMI1 BPTF BRCA1 BRCA2 BRD7 BTRC BUB1B CACYBP CAND2 CARM1 CASP3 CAV1 CAV3 CAVIN1 CBL CBLB CBX1 CBX5 CCAR1 CCNB1 CCND1 CCNE1 CCT2 CD2AP CD40 CDC5L CDH1 CDH2 CDK4 CDK6 CDKN1A CDKN1B CDX1 CDX2 CEBPA CEBPB CEP290 CEP43 CERS2 CETN2 CFL1 CFTR CHD4 CHEK2 CITED4 CLOCK CLP1 CNOT3 CNOT8 COPS2 COPS5 COTL1 CPNE1 CREB1 CREBBP CRY1 CRYAB CSNK1A1 CSNK1E CSNK2A1 CTBP1 CTBP2 CTCF CTCFL CTNNB1 CTNND1 CUL3 CUL5 CXXC1 DAG1 DAXX DBP DDB1 DDX4 DDX41 DDX5 DGKZ DHX9 DLG4 DLX1 DLX5 DMAP1 DNAJB6 DNM2 DNMT1 DNMT3A DPF2 DVL1 DVL2 DYNC1H1 DYNLL1 E2F1 EDC4 EED EEF1A1 EGFR EGR2 EHMT2 ELOA ELOC EMX1 EMX2 EP300 EPC1 EPM2A EPS15L1 ERBB2 ERCC3 ERCC8 ESPL1 ESR1 ESRRA ESRRB ESRRG ETV6 EWSR1 EYA1 EZH2 FANCC FANCD2 FANCL FBXO32 FBXW7 FHL2 FIZ1 FLNA FMN1 FMR1 FOS FOXH1 FOXP1 FOXP3 FRS2 FYN GATA1 GATA3 GATA4 GATA6 GATAD2B GLI2 GLI3 GMEB2 GMNN GNAI2 GNB1 GPBP1 GPS2 GRB2 GRIN1 GSK3B GSTP1 GTF2A1 GTF2B GTF2E1 GTF2E2 GTF2H2 GTF3C1 GTF3C6 GTPBP4 H1-2 H1-4 H2AC20 H3-3A HADHA HCFC1 HDAC1 HDAC2 HDAC3 HDAC5 HDAC7 HESX1 HHEX HIF1A HIRA HMGA2 HNF1A HNRNPA2B1 HNRNPC HNRNPD HNRNPF HNRNPH1 HNRNPK HNRNPU HOMER2 HOXA1 HOXA11 HOXA9 HOXB8 HOXC4 HSP90AB1 HSPA1B HSPA5 HSPA8 HSPA9 HSPB1 HTT HUWE1 ID2 ID3 IGHMBP2 IKBKG IKZF1 INCENP INVS IQCB1 IQGAP1 IRAK1 IRF4 IRF7 IRF8 IRF9 IRS1 ITPR1 ITSN1 JADE1 JAK1 JAK2 JARID2 JDP2 JUN JUNB KAT2A KAT2B KAT5 KAT8 KDM2B KIF4A KIT KPNB1 L3MBTL2 LDB1 LEF1 LEO1 LGALS3 LHX9 LIMK1 LIN54 LMNA LPXN LRPPRC LRRK2 LUC7L MAD1L1 MAD2L1 MAFK MAP2K1 MAP2K7 MAP3K2 MAP3K7 MAPK1 MAPK14 MAPK3 MAPK8 MAPKAPK2 MARK2 MAX MBP MCM10 MCM6 MDC1 MDM2 MECP2 MED16 MED17 MED21 MED30 MEF2C MEIS2 MEN1 MIS12 MITF MIXL1 MLLT10 MMS19 MORF4L1 MSX1 MSX2 MTA1 MTA2 MTF2 MYB MYBBP1A MYC MYCN MYOCD MYOD1 MZF1 NACA NACC1 NANOG NAP1L1 NAP1L2 NCOA1 NCOA2 NCOA3 NCOR1 NCOR2 NDC80 NDN NEDD4 NEDD4L NEDD8 NEK9 NET1 NFATC1 NFATC3 NFATC4 NFE2 NFE2L2 NFKB1 NFKB2 NFKBIA NFKBIZ NKX2-1 NKX2-2 NKX2-5 NONO NOTCH1 NPHP4 NPM1 NR0B1 NR0B2 NR1H3 NR3C1 NR4A1 NR5A1 NR6A1 NRIP1 NSD2 NUB1 NUCLEOLIN NUP107 NUP188 NUP214 NUP62 NUP88 NXF1 NXT1 OGT OLIG1 OTX2 PABPC1 PAFAH1B1 PAFAH1B2 PAK1 PARK7 PARP1 PAX3 PAX6 PBX1 PBX3 PBX4 PCBD1 PCBP1 PCDH15 PCNA PDS5A PDX1 PER1 PFN1 PHB2 PHC1 PHC2 PIAS1 PIAS2 PIK3R1 PIN1 PKM PKNOX1 PLCB1 PLCG1 PLEKHO1 PLK1 PLRG1 PML POLD3 POLR2A POLR2B POLR2H POLR3E POU2F1 POU5F1 POU6F1 PPARA PPARG PPP1CA PPP1CB PPP1CC PPP1R10 PPP2CB PRKAA1 PRKACA PRKACB PRMT1 PRMT5 PRNP PRPF40A PRPF8 PSEN1 PSEN2 PSMC4 PSME3 PTBP1 PTGES3 PTK2B PURA RACK1 RAD18 RAD21 RAD23B RAD50 RAF1 RAG1 RAI14 RAN RANBP2 RANGAP1 RARA RARB RARG RASSF1 RB1 RBBP4 RBBP7 RBM39 REL RELA RERE REST RFPL4A RHEB RHOA RING1 RMI1 RNF10 RNF14 RNF2 RNF4 RPA1 RPA3 RPL23 RPL4 RPL6 RPS3 RPS3A RPS6KA3 RRP1B RRP9 RUNX1 RUNX1T1 RUNX2 RUVBL1 RUVBL2 RXRA RXRG RYBP RYK RYR2 SALL4 SAP30 SERTAD1 SET SETDB1 SF1 SF3A1 SF3A3 SFN SFPQ SGF29 SH2B1 SH3KBP1 SHC1 SHPRH SIAH1 SIN3A SIN3B SIRT1 SIX1 SKIL SMAD1 SMAD2 SMAD3 SMAD4 SMARCA2 SMARCA4 SMARCB1 SMARCC1 SMARCC2 SMARCD1 SMARCE1 SMC1A SMC3 SMC5 SMC6 SMURF1 SNW1 SOCS1 SOD1 SOX10 SOX15 SOX2 SOX6 SOX8 SP1 SP2 SP7 SPI1 SPOP SQSTM1 SRF SRP72 SRY SSB SSBP2 SSBP3 STAG2 STAT1 STAT3 STAT5A STAT6 STK4 STUB1 SUDS3 SUFU SUMO1 SUMO2 SUPT5H SUZ12 SYCP2 TAL1 TARDBP TBP TBX1 TBX21 TCERG1 TCF12 TCF21 TCF3 TCF4 TCP1 TERF2 TET1 TET2 TGFBR1 THRAP3 TIMELESS TLE1 TLE5 TLX3 TMF1 TNFAIP3 TNFRSF1A TOP2A TOX3 TP53 TRAF6 TRIM11 TRIM24 TRIM27 TRIM28 TRIM35 TRIM63 TRIM69 TRIP12 TRIP13 TRPS1 TSC22D3 TSG101 TUBA1A UBC UBE2C UBE2E1 UBE2E3 UBE2I UBE2L3 UBE2N UBE2W UBE4B UBP1 UBQLN1 UBTF UCHL1 UHRF1 UIMC1 VCP VEZF1 WDR5 WWP2 WWTR1 XAB2 XIAP XPO1 XPO4 XRCC5 YAP1 YBX1 YWHAB YWHAE YWHAZ YY1 ZBTB16 ZBTB3 ZFP42 ZFPM1 ZIC2 ZMYM2 ZNF219 ZNF292 ZSCAN2 ZWINT

Column: pone.0130743.s008.xls-Top_10-Unnamed_5
Genes (651): ABCF1 ACTL6A ADD1 ADNP AEBP2 AFDN AGPAT5 AHCTF1 AKAP8 ALX4 ALYREF ANLN ANP32B ANXA5 APEX1 APRT AQR AR ARID1A ARID3B ASCC3 ASH2L ATAD2 ATF2 ATP6V0A1 BAZ1A BAZ1B BCLAF1 BMAL1 BMI1 BMP2K BOP1 BPTF BRAF BUB3 CACYBP CAND1 CAND2 CAPN2 CARM1 CBL CBLB CBR1 CBX4 CBX8 CCAR1 CCNB1 CCND1 CCNE1 CDC5L CDK4 CDKN1A CDKN1B CDX2 CEBPA CEBPB CEBPZ CERS2 CFL1 CHD5 CHD7 CHEK2 CHMP1A CLIC1 CLK3 COIL COPG1 COPS2 COPS3 COPS8 CPSF1 CPSF2 CPSF3 CPSF6 CREBBP CRNKL1 CRY1 CSE1L CSNK1E CSNK2A1 CSRP2 CTBP2 CTCF CTNND1 CUL4B CUL7 DAB2 DCAF1 DDB1 DDX1 DDX17 DDX18 DDX19A DDX21 DDX24 DDX27 DDX39A DDX3X DDX41 DDX42 DDX47 DDX5 DDX50 DDX51 DDX52 DDX54 DDX56 DHX15 DHX33 DHX36 DIDO1 DIMT1 DIS3 DKC1 DMAP1 DNMT1 DNMT3A DNMT3B DNMT3L DPY30 DUSP1 DUSP3 E2F1 EBNA1BP2 EED EEF1A1 EFTUD2 EGFR EHMT2 EIF2S1 EIF3A EIF3E EIF3G EIF3K EIF3L EIF4A3 EIF4EBP1 EIF5A EIF6 ELAVL1 ELOC ELP1 EMG1 ENY2 EP300 EP400 EPN1 EPS15L1 ERCC3 ERCC8 ESRRA ESRRB EWSR1 EXOSC10 EXOSC4 EZH1 EZH2 FAF1 FANCD2 FBL FBXO11 FBXO32 FCF1 FERMT2 FIZ1 FOS FOXP1 FOXP3 FRG1 FTO FTSJ3 FUS FXR1 GATA1 GATA3 GATA4 GATA6 GATAD2A GATAD2B GEMIN7 GET3 GLI1 GLI2 GNL3 GOLPH3 GPX4 GSC GSTP1 GTF2E1 GTF3C1 GTPBP4 H1-2 H1-4 H2AC20 H2AC25 H2BC14 H3-3A HADHA HCFC1 HDAC1 HDAC2 HDAC5 HDLBP HELLS HIP1 HIRA HNRNPA0 HNRNPA2B1 HNRNPAB HNRNPC HNRNPD HNRNPF HNRNPK HNRNPL HNRNPLL HNRNPM HNRNPU HNRNPUL2 HSPA4 HSPA8 HSPH1 HUWE1 IARS1 IGF2BP1 IGF2BP2 IK IKBKG IKZF1 ILF2 ILF3 IMP3 IMP4 IMPA1 IMPDH2 INTS1 INTS3 INTS7 INTS8 IPO4 IPO5 IPO7 IPO9 IRAK1 IRS1 ISG20L2 JARID2 JUN JUNB KAT5 KAT8 KDM2B KIF18B KIF20B KIT KLF4 KLF5 KPNA1 KPNA3 KPNA4 KPNA6 KPNB1 KRR1 KRT18 L3MBTL2 LAS1L LBR LGALS1 LIG1 LIG3 LRPPRC LUC7L MAGOH MAK16 MAN1A2 MARK2 MATR3 MAX MBD3 MCM2 MCM4 MCM5 MCM6 MCM7 MDM2 MECP2 MED15 MED16 MEN1 MGA MITF MLLT10 MORF4L1 MRE11 MRTO4 MSH2 MSH3 MSH6 MSX2 MTA2 MTF2 MTREX MVP MYBBP1A MYCBP2 MYOD1 NACA NACC1 NANOG NAP1L1 NAT10 NCAPD2 NCAPD3 NCOA1 NCOA3 NCOA5 NDC1 NEDD4 NFATC1 NFKB2 NFKBIA NGLY1 NHP2 NIFK NIPBL NKRF NOC3L NOC4L NOL10 NOL11 NOL6 NOM1 NONO NOP10 NOP14 NOP2 NOP58 NOTCH1 NPM3 NR0B1 NR1H4 NRIP1 NRM NSD1 NSD2 NUB1 NUCLEOLIN NUMB NUP107 NUP133 NUP155 NUP160 NUP188 NUP214 NUP85 NUP88 NUP93 NVL NXF1 NXN OLA1 PABPC1 PAK2 PARP1 PATZ1 PAX3 PAX6 PBRM1 PCBP1 PCBP2 PCGF1 PCGF2 PCGF5 PCGF6 PCNA PDCD11 PDLIM1 PDS5A PDS5B PEG3 PER1 PES1 PEX1 PHC1 PHF5A PICALM PIK3C2A PIK3R1 PIN1 PIP4K2C PKM PLCB1 PML PNN PNO1 POGZ POLD1 POLR2A POLR2B POLR2H POU5F1 PPARG PPHLN1 PPP1CA PPP1CB PPP1R7 PPP2R5C PRDX1 PRKAA1 PRKAG1 PRKDC PRMT5 PRP4K PRPF19 PRPF6 PRPF8 PRUNE1 PSMA2 PSMA5 PSMB5 PSMC1 PSMC2 PSMC4 PSMG2 PSPC1 PTBP1 PTEN PTPN14 PUF60 PWP2 RAB3GAP1 RAD21 RAD23B RAD50 RAN RANBP2 RARA RARS1 RBBP4 RBBP7 RBM14 RBM19 RBM28 RBM39 RBM5 RBM8A RCL1 RCOR2 RELA REST RFC4 RFC5 RHEB RHOC RIF1 RING1 RNF10 RNF2 RPA1 RPL10 RPL23 RPL23A RPL3 RPL4 RPL5 RPL6 RPL9 RPLP0 RPN2 RPS10 RPS14 RPS24 RPS25 RPS27 RPS3 RPS3A RPS6KA4 RPS9 RPSA RRP12 RRP15 RRP1B RRP9 RRS1 RUNX1 RUNX2 RUVBL1 RUVBL2 RYBP RYK SALL1 SALL3 SALL4 SAP130 SART1 SEC13 SENP3 SETX SF1 SF3A1 SF3A3 SF3B1 SF3B3 SFPQ SGO2 SH3BP4 SIN3A SIRT1 SLC25A10 SLC2A1 SLTM SMAD1 SMAD2 SMAD3 SMARCA1 SMARCA4 SMARCAD1 SMARCB1 SMARCC1 SMARCC2 SMARCD1 SMARCE1 SMC1A SMC2 SMC3 SMC4 SMC5 SMCHD1 SMU1 SMURF1 SND1 SNRPD1 SNRPD3 SNRPF SNRPG SNX6 SOCS1 SON SOX2 SP1 SRP68 SRRT SSB SSBP3 SSRP1 STAG1 STAG2 STAT1 STAT3 STAT5A STK38 STK4 STON2 STUB1 SUMO1 SUMO2 SUPT16H SUPT5H SUPT6H SUZ12 SVIL SYMPK SYNCRIP TAL1 TARDBP TBL3 TBP TCF12 TCF3 TENT2 TET1 TEX10 TFIP11 THRAP3 TIMM50 TJP2 TMF1 TNFAIP3 TNPO1 TNPO3 TOP1 TOP2A TPT1 TRAF6 TRIM24 TRIM25 TRIM27 TRIM28 TRIM35 TRIM63 TRRAP TSEN15 TSG101 TSR1 TXNL1 U2AF1 U2AF2 UBA2 UBC UBE2I UBE2N UBE2Z UBE3C UBE4B UBR4 UBTF UFD1 UHRF1 UMPS UNC45A UPF1 URB1 USP21 USP48 USP8 UTP18 UTP20 UTP6 VEZF1 VPS25 WAPL WDR12 WDR18 WDR3 WDR33 WDR43 WDR5 WIZ WTAP WWP2 XAB2 XPO1 XPO4 XPO5 XPO7 XPOT XRCC1 XRN2 YAP1 YBX1 YLPM1 YWHAB YY1 ZBTB16 ZBTB2 ZBTB33 ZCCHC8 ZFP42 ZFP91 ZFR ZMYM2 ZNF219

Column: pone.0130743.s008.xls-Top_10-Unnamed_6
Genes (647): ACTL6A ACTL6B ACTR1A ACVR1 ADD1 AEBP2 AGO2 AHI1 AICDA AKT1 AKT2 AKT3 ALX4 AMFR ANAPC1 ANAPC10 ANAPC13 ANAPC2 ANAPC4 ANAPC5 ANAPC7 APBB1 APEX1 APLP2 APRT AQR ARID1A ARID1B ARID3B ARL2 ASCL1 ASCL3 ASH2L ASXL1 ATF4 ATRX AURKB AXIN1 BAX BAZ1B BCAS2 BCL2 BCOR BECN1 BLM BMAL1 BMI1 BRCA1 BRD7 BRD8 BRMS1 BTBD10 BUB1 BUB1B CAMK1 CAPN2 CAPZA1 CBL CBLB CBX2 CBX4 CBX5 CBX7 CBX8 CBY1 CCAR1 CCNC CCND1 CCND2 CCNG1 CCNT1 CCT5 CDC16 CDC23 CDC27 CDC5L CDCA5 CDK4 CDK5 CDK5R1 CDK6 CDK9 CDKN1A CDKN1B CEP350 CEP43 CERS2 CETN2 CHD1 CHD4 CHD5 CHD7 CLOCK COPS2 COPS3 COPS4 COPS5 COPS6 COPS7A COPS7B COPS8 CPSF6 CREBBP CRNKL1 CRY1 CRY2 CSNK1E CSNK2A1 CSNK2B CTBP1 CTBP2 CTCF CTNNB1 CTNNBIP1 CTNND1 CTR9 CUL3 CUL4B CUL5 CWC15 CXXC5 DBP DCAF1 DCTN1 DCTN2 DDB1 DDX18 DDX21 DDX27 DDX42 DDX5 DHX15 DHX9 DIDO1 DKC1 DLX1 DLX2 DMAP1 DNAJB11 DNMT1 DNMT3A DNMT3B DNMT3L DPF2 DSN1 DTL DUSP1 DUSP3 DYNC1H1 DYNC1I2 DYNLL1 E2F1 E2F6 EED EFTUD2 EGFR EGR1 EHMT1 EHMT2 EID1 EIF3A EIF4ENIF1 EIF6 ELOB ELOC EME1 EP300 EP400 EPC1 ERBB2 ESR1 ESRRB ETS2 EWSR1 EYA1 EZH1 EZH2 FANCI FBL FBXL3 FBXO3 FLT1 FOS FOSB FOXA1 FOXO3 FOXP3 FOXQ1 GADD45A GATA1 GATA4 GATAD2A GATAD2B GBP2 GFI1B GHR GLI1 GLI3 GPS1 GRAP2 GRHL2 GRIN1 GRIN2B GSC GSK3B GTF2B GTF2E1 H2AC20 H2AC25 HAND2 HAUS1 HAUS4 HCFC1 HDAC1 HDAC2 HDAC6 HELLS HHEX HIF1A HNF1A HNRNPA0 HNRNPA1 HNRNPF HNRNPH2 HNRNPK HNRNPU HOPX HOXA9 HOXB13 HSPA1B HSPA5 HSPA8 HTT IGF2BP1 IK IKBKB IKBKG IKZF1 IKZF3 ILF2 ILF3 INTS1 INVS IPO9 IQCB1 IRAK1 IRF5 ISL1 ISL2 ITCH ITPR1 JAK2 JARID2 JDP2 JMJD1C JUN KAT2A KAT2B KAT8 KDM2B KEAP1 KIFAP3 KIT KLF10 KLF13 KLF4 KLF5 KMT2A KNL1 KNTC1 L3MBTL2 LBR LDB1 LDB2 LEF1 LEO1 LHX2 LHX4 LHX9 LMNA LMO1 LMO4 LMX1A LMX1B LRP1 MAD1L1 MAD2L1 MAD2L1BP MALT1 MAP3K2 MAPKAPK2 MATR3 MBD2 MBD3 MBIP MBTD1 MDM2 MDM4 MECP2 MECR MED23 MED24 MED4 MEIS1 MEIS3 MGA MIS12 MKS1 MNT MORC3 MORF4L1 MRE11 MRFAP1 MSH2 MSH6 MTA1 MTA2 MTF2 MUC1 MUS81 MXI1 MYBBP1A MYOD1 MYSM1 NACC1 NANOG NCOA1 NCOA2 NCOA3 NCOR1 NDC80 NDEL1 NDN NEDD4 NEUROG2 NFATC1 NFE2 NFE2L2 NFKB2 NFKBIB NGFR NGLY1 NHLRC1 NIPBL NKX3-2 NOL6 NONO NOP58 NOTCH2 NOTCH3 NPHP1 NPHP4 NPLOC4 NPM1 NR0B1 NR3C2 NSD2 NSL1 NUB1 NUCLEOLIN NUDC NUF2 NUMA1 NUP107 NUP133 NUP155 NUP160 NUP188 NUP214 NUP37 NUP43 NUP62 NUP85 NUP88 NUP93 NUP98 NUSAP1 NVL OGT PABPC1 PABPC4 PAF1 PARD6A PARP1 PARP2 PAX3 PBRM1 PBX1 PBX3 PBX4 PCBD1 PCBD2 PCGF1 PCGF2 PCGF5 PCGF6 PCNA PDGFRB PDS5A PDS5B PER1 PER3 PFN1 PHC1 PHC2 PHF12 PHF5A PIAS1 PIK3R1 PIN1 PITX1 PKNOX1 PKNOX2 PLCB1 PLK1 PLRG1 PML PNO1 POLI POLK POLR1B POLR1E POLR2A POU2F1 POU5F1 PPARA PPARG PPIE PPIG PPP1CC PPP1R10 PPP1R9B PPP2CB PPP2R3C PRDX5 PRKAA1 PRKAG1 PRKDC PRNP PROP1 PRPF19 PRPF31 PRPF8 PRUNE1 PSMA2 PSMB4 PSMD10 PTEN PYGO1 RAD21 RAD23B RAE1 RANBP2 RANGAP1 RARA RB1 RBBP4 RBBP7 RBM14 RELA RELB REST REV1 RFC4 RFC5 RGS3 RIF1 RING1 RMI1 RMI2 RNF111 RNF2 RPL5 RPL6 RRP12 RRP1B RUNX1 RUVBL1 RUVBL2 RXRA RYBP SALL1 SALL3 SALL4 SAP130 SART1 SCMH1 SEH1L SENP2 SENP6 SERTAD2 SET SETDB1 SETX SF1 SF3A1 SF3B1 SF3B2 SFPQ SHC1 SHH SIAH2 SIN3A SIN3B SIRT1 SIX1 SKIC8 SMAD1 SMAD2 SMAD3 SMAD4 SMAD5 SMAD9 SMARCA2 SMARCA4 SMARCB1 SMARCC1 SMARCC2 SMARCD1 SMARCD3 SMARCE1 SMC1A SMC1B SMC3 SMURF1 SNAI1 SNAP23 SNAPC5 SNRNP200 SNRNP40 SNRPD1 SNRPD3 SNRPF SNRPG SNW1 SOCS1 SOCS7 SOD1 SOX10 SOX2 SP1 SP3 SPC24 SPC25 SQSTM1 SRRM2 SS18L1 SSB SSBP2 SSBP3 SSRP1 STAG1 STAG2 STAT1 STAT3 STAT5A STK38 STUB1 SUDS3 SUFU SUMO1 SUPT16H SUPT5H SUPT6H SUZ12 SYF2 SYN1 SYNCRIP TAF10 TAF1A TAF1B TAF1C TAF6 TAF9 TAL1 TARDBP TBL1XR1 TBP TBX5 TCF12 TCF3 TCF4 TDG TEAD2 TEAD3 TET1 TET2 TEX10 TFDP1 TGFBR1 THRA TIMELESS TLE4 TLE5 TLR4 TNFAIP3 TNFRSF1A TOP3A TOX4 TRAF6 TRIM28 TRIM35 TRRAP TUBB TUBGCP2 UBC UBE2I UBE2N UBE4B UBQLN1 UBTF UFD1 UHRF1 USP16 USP2 USP8 VCP VRK3 WAPL WDR18 WDR5 WEE1 WIZ WWP2 WWTR1 XAB2 XPC XPO4 XRN2 YAF2 YAP1 YBX1 YEATS4 YWHAB YWHAE YY1 ZBTB16 ZBTB2 ZBTB43 ZEB1 ZFP42 ZFPM1 ZFR ZMYM2 ZNF219 ZW10 ZWINT

Column: pone.0130743.s008.xls-Top_10-Unnamed_7
Genes (654): AATF ABT1 ACLY ACTL6B ADD1 ADRM1 AHCTF1 AIMP1 ALG2 AMFR ANAPC1 ANAPC10 ANAPC11 ANAPC13 ANAPC2 ANAPC4 ANAPC5 ANAPC7 ANP32B ANP32E APEX1 APRT AQR ARID1B ARL2 ASCC3 ASH2L ATM ATP6V0A1 ATR ATRX ATXN3 AXIN1 BAP1 BAZ1A BAZ1B BCAS2 BCLAF1 BECN1 BLM BOP1 BRAF BRD7 BRD8 BTBD10 BTRC BUB1 BUB1B BUB3 BYSL C1QBP CAD CAND1 CARM1 CCNC CCNH CD2BP2 CDC16 CDC23 CDC27 CDC40 CDC5L CDC6 CDCA5 CDK9 CEBPZ CEP290 CETN2 CFL1 CHAF1B CHD1 CHD7 CHMP5 CLP1 CLPX CNOT3 CNOT7 CNOT9 COPS2 COPS3 COPS4 COPS5 COPS6 COPS7A COPS7B COPS8 COTL1 CPSF1 CPSF2 CPSF3 CPSF6 CRNKL1 CRY1 CRY2 CSE1L CSNK2A1 CSNK2B CSTF3 CTBP1 CTCF CTNNBL1 CTR9 CUL3 CUL4B CUL5 CWC15 DAP3 DCAF1 DDB1 DDX1 DDX17 DDX18 DDX21 DDX27 DDX41 DDX42 DDX46 DDX47 DDX5 DDX54 DDX56 DGKZ DHX15 DHX38 DHX9 DIDO1 DIMT1 DIS3 DKC1 DLD DLST DMAP1 DNAJB11 DNAJC2 DNMT1 DRG1 DTL DUSP1 DUT EBNA1BP2 ECD EED EEF1A1 EEF1A2 EFTUD2 EGR1 EIF2B5 EIF2S1 EIF3A EIF3E EIF3G EIF3K EIF3L EIF5A EIF6 ELOA ELOB ELOC ELP1 ELP3 EME1 EMG1 EP300 EP400 EPC1 EPS15L1 ERCC3 ESD EXOSC10 EXOSC4 EXOSC5 EZH2 FANCD2 FANCI FBL FBXO32 FBXO5 FBXW7 FCF1 FEN1 FLNA FTSJ3 FUS FXR1 FZR1 GAR1 GCH1 GET3 GINS1 GINS4 GMNN GNL2 GNL3 GPBP1 GPS1 GSK3B GTF2A1 GTF2B GTF2E1 GTF2E2 GTF2F2 GTF2H1 GTF2H2 GTF2H3 GTF3C1 GTF3C3 GTF3C5 GTPBP4 H2AC21 HDAC1 HDLBP HEATR1 HELLS HIPK2 HIRA HMBS HNRNPK HNRNPM HNRNPU HSPA4 HSPA8 HSPA9 HUWE1 IARS1 IFRD1 IGF2BP1 IGHMBP2 IK ILF2 IMP3 IMP4 INO80 INTS1 IPO4 IPO5 IPO7 IPO9 ITPR1 JARID2 KAT2A KAT5 KEAP1 KIF23 KIF4A KIN KNTC1 KPNA1 KPNA4 KPNA6 KPNB1 KRR1 LBR LEO1 LIG1 LIN54 LMNB1 LSM2 LSM4 LTV1 LUC7L LUC7L2 LUC7L3 MAD2L2 MAGOH MAK16 MAP2K1 MAPT MCL1 MCM2 MCM3 MCM4 MCM5 MCM6 MCM7 MDH2 MDN1 MECP2 MECR MED14 MED17 MED23 MED31 MED4 MED6 MED7 MMS19 MORF4L1 MPHOSPH10 MRE11 MRTO4 MSH2 MSH3 MSH6 MTAP MTDH MTF2 MTREX MUS81 MYBBP1A MYC MYSM1 NAT10 NBN NCAPD2 NCAPH NCOA6 NDC80 NEK2 NEK9 NF1 NFATC2IP NGLY1 NHP2 NIPBL NOC3L NOC4L NOL10 NOL6 NOM1 NOP10 NOP14 NOP2 NOP53 NOP58 NOSIP NSD2 NSFL1C NSMCE1 NUB1 NUCLEOLIN NUDC NUF2 NUMB NUP107 NUP133 NUP155 NUP160 NUP188 NUP214 NUP37 NUP43 NUP62 NUP85 NUP88 NUP93 NUP98 NVL NXF1 NXT1 OGT OLA1 PABPC1 PAF1 PARK7 PARP1 PATL1 PBRM1 PCBD1 PCBD2 PCM1 PCNA PDCD11 PDS5B PELO PES1 PEX1 PEX19 PFDN5 PHB2 PHF12 PHF5A PIN1 PITX1 PLCB4 PLK1 PLRG1 PNO1 POLA1 POLD1 POLD2 POLE POLH POLI POLK POLR1A POLR1B POLR1E POLR2A POLR2B POLR2C POLR2D POLR2E POLR2G POLR2H POLR2I POLR2J POLR3F POP1 PPAN PPID PPIE PPIG PPIL1 PPIL2 PPP1CB PPP1R7 PPP2CB PPP3CA PPP5C PRC1 PRDX5 PRKAA1 PRKAG1 PRKDC PRMT5 PRP4K PRPF19 PRPF3 PRPF31 PRPF4 PRPF6 PRPF8 PRUNE1 PSMA1 PSMA2 PSMA5 PSMA6 PSMA7 PSMB1 PSMB2 PSMB3 PSMB4 PSMB6 PSMC1 PSMC2 PSMC3 PSMC4 PSMC5 PSMC6 PSMD9 PTEN PTGES3 PTPA PUS1 PWP1 PWP2 RACGAP1 RACK1 RAD21 RAD23B RAD50 RAD51 RAE1 RAN RANBP2 RANGAP1 RARS1 RBBP4 RBM19 RBM28 RBM39 RCL1 REV1 RFC1 RFC2 RFC3 RFC4 RFC5 RMI1 RNF10 RNF11 RNF2 RPA1 RPA2 RPL23 RPL3 RPL5 RPL6 RPLP0 RPS10 RPS14 RPS24 RPS25 RPS7 RPS9 RRM2 RRN3 RRP12 RRP15 RRP9 RRS1 RSL1D1 RSRC1 RUVBL1 RUVBL2 SAE1 SART1 SEC13 SEH1L SET SETX SF1 SF3A1 SF3A3 SF3B1 SF3B2 SF3B3 SF3B4 SF3B5 SFPQ SHPRH SIN3A SIN3B SIRT1 SKIC8 SLU7 SMARCA1 SMARCA2 SMARCA4 SMARCB1 SMARCC1 SMARCC2 SMARCD1 SMARCD3 SMARCE1 SMC1A SMC1B SMC2 SMC3 SMC4 SMC5 SMC6 SMU1 SND1 SNRNP200 SNRNP27 SNRNP40 SNRPA1 SNRPB SNRPC SNRPD1 SNRPD2 SNRPD3 SNRPF SNRPG SNW1 SOCS7 SOD1 SPC25 SQSTM1 SRP19 SRP68 SRP72 SRRM1 SRRT SS18L1 SSB SSRP1 STAG1 STAG2 STAM2 STIP1 STUB1 SUB1 SUDS3 SUFU SUGT1 SUMO1 SUZ12 SYF2 SYMPK SYVN1 TAF10 TAF13 TAF5 TAF6 TARDBP TBL3 TBP TEX10 TFDP1 TFIP11 THRAP3 TIMELESS TIMM50 TIPIN TMEM115 TMF1 TNPO1 TOP1 TOP2A TOP2B TOP3A TOPBP1 TPR TPT1 TRIP13 TRRAP TSEN34 TSG101 TSR1 TXNL1 U2AF2 UBA2 UBC UBE2I UBE2N UBE3C UBQLN1 UBR5 UBTF UCHL3 UCHL5 UFD1 UHRF1 UMPS UPF1 USP39 USP7 USP8 UTP14A UTP15 UTP18 UTP20 UTP3 VDR VEZF1 VPS25 VPS36 VPS72 WAPL WDR18 WDR3 WDR33 WDR43 WDR5 WDR75 WDR82 WRNIP1 XAB2 XPA XPC XPO1 XPO4 XPO5 XPOT XRCC5 XRCC6 XRN2 YBX1 YEATS4 ZC3H15 ZFR ZW10

Column: pone.0130743.s008.xls-Top_10-Unnamed_9
Genes (648): ABL1 ACTB ACTG1 ACTN1 ACTN4 ACTR1A ACVR1 AGO2 AHI1 AKT1 ALX4 ANAPC1 ANAPC13 ANAPC2 ANAPC4 ANAPC5 ANAPC7 AP2A2 AP2B1 AP2M1 APC APH1A APH1B APP AR ARHGEF2 ARHGEF7 ARID1A ARID1B ASAP1 ASH2L ATF2 ATF4 ATF7IP ATM ATP1A1 ATP5F1A ATXN3 AURKB AXIN1 BACH1 BAX BCL10 BCL2 BCL2L11 BCL7B BCR BICDL2 BIRC3 BMAL1 BMI1 BMPR1B BMPR2 BRCA1 BTRC BUB1 BUB1B C1QBP CALM1 CANX CAPZA1 CASP3 CAV1 CBL CBLB CBX1 CBX2 CBX3 CBX5 CCDC15 CCNA2 CCNB1 CCNB1IP1 CCND1 CCND3 CCNE1 CCT3 CCT7 CD2AP CD40 CDC16 CDC20 CDC23 CDC27 CDC42 CDC5L CDH1 CDH2 CDK1 CDK2 CDK4 CDK6 CDKN1A CDKN1B CDKN2A CEBPA CEBPB CEP170 CEP290 CEP350 CEP55 CEP72 CEP76 CERS2 CFTR CHD4 CHUK CISH CITED4 CLOCK CLTC CNOT3 COPA COPS2 COPS5 CPNE1 CPNE4 CREB1 CREB3L4 CREBBP CRK CRKL CRY1 CRY2 CSF1R CSNK1E CSNK2A1 CTBP1 CTBP2 CTCF CTNNB1 CTNND1 CUL1 CUL2 CUL3 CUL4A CUL5 CYLD DAB1 DAB2 DAXX DCTN1 DCTN2 DCX DDB1 DDX17 DDX5 DHX9 DLG1 DLG3 DLG4 DLX1 DLX5 DMD DMRT2 DNAJA1 DNM1 DNMT1 DNMT3A DNMT3B DOK1 DPF2 DVL1 DVL2 DYNC1H1 DYNLL1 E2F1 EDC4 EED EEF1A1 EEF1A2 EEF1D EGFR EHMT2 EIF3A EIF4A1 ELOB ELOC EMX1 ENO1 EP300 EP400 EPRS1 EPS15 EPS15L1 ERCC8 ERH ESR1 ESRRB EWSR1 EYA1 EZH2 FBXO32 FBXW7 FCHO2 FOS FOXP3 FUS FYN FZR1 GATA1 GATA4 GATA6 GLI2 GLI3 GMEB2 GMNN GNAI2 GNB1 GNB2 GPS1 GRB2 GRIN1 GRIN2A GRIN2B GSK3A GSK3B GTF2A1 GTF2E1 GTPBP4 GZMB H1-2 H2AC20 H3-3A HAUS1 HAUS4 HDAC1 HDAC2 HDAC3 HDAC4 HDAC5 HDAC6 HIF1A HNRNPA0 HNRNPF HNRNPH2 HNRNPK HNRNPM HNRNPU HOMER1 HOMER2 HOXA1 HOXA2 HOXA9 HOXB8 HSP90AA1 HSP90AB1 HSPA1B HSPA2 HSPA5 HSPA8 HSPA9 HSPB1 HSPD1 HTT ID3 IFT88 IKBKB IKBKG IKZF1 INPP5D INSR INVS IQCB1 IQGAP1 IRAK1 ITCH ITPR1 ITSN1 ITSN2 JAK1 JAK2 JARID2 JDP2 JUN JUP KAT2A KAT2B KAT5 KAT8 KDM1A KDM2B KEAP1 KHDRBS1 KIF1C KIT KPNA2 KPNB1 KRT1 KSR1 L3MBTL2 LCK LDB1 LDB2 LEF1 LEO1 LIMS1 LIN7C LIPC LMNA LRRK2 MAD2L1 MAD2L2 MAP2K1 MAP3K1 MAP3K7 MAPK1 MAPK13 MAPK14 MAPK3 MAPK8 MAPKAPK2 MAX MBD3 MBP MCL1 MDM2 MECP2 MED16 MEIS1 MIB1 MIS12 MKI67 MKS1 MORF4L1 MPRIP MSX1 MTA1 MTA2 MTA3 MTF2 MTOR MYB MYBBP1A MYC MYD88 MYH9 MYOCD MYOD1 MZT1 NACA NACC1 NANOG NBR1 NCOA1 NCOA2 NCOA3 NCOR1 NCOR2 NCSTN NDC80 NDEL1 NDN NEDD4 NEDD4L NEK9 NFE2 NFE2L2 NFKB1 NFKB2 NFKBIA NKX2-1 NONO NOTCH1 NPHP1 NPHP3 NPHP4 NPM1 NR0B1 NR0B2 NR3C1 NR5A1 NRIP1 NSD2 NSUN2 NUB1 NUCLEOLIN NUMB NUP188 NUP214 NUP98 OGT PABPC1 PAFAH1B1 PAK1 PARK7 PARP1 PAX3 PAX6 PBRM1 PBX1 PBX3 PCBD1 PCGF2 PCNA PDS5A PER1 PER2 PFN1 PFN2 PHB2 PHC1 PHC2 PIAS1 PIK3R1 PIN1 PKM PKNOX1 PLCB1 PLCG1 PLEC PLK1 PML POC1B POLR2A POU2F1 POU5F1 PPARA PPARD PPARG PPARGC1A PPIA PPP1CA PPP1CB PPP1CC PPP2CA PPP2CB PPP2R1A PPP5C PRKAA1 PRKACA PRKACB PRKCA PRKN PRMT1 PRMT5 PRNP PRPF8 PSEN1 PSEN2 PSMA2 PSMD4 PTK2B PTPN11 PURA PXN RAC1 RACK1 RAD21 RAD23B RAF1 RAG1 RAI14 RAN RANBP2 RANGAP1 RARA RASSF1 RB1 RBBP4 RBBP7 RBX1 RCN1 RELA REST RHOA RING1 RIPK1 RNF123 RNF2 RNF41 RPGRIP1L RPL11 RPL14 RPL22 RPL23 RPL27 RPL4 RPL5 RPL6 RPL7 RPLP0 RPLP1 RPLP2 RPS2 RPS27A RPS3 RPS6 RRP1B RUNX1 RUNX2 RUVBL1 RUVBL2 RXRA RXRG RYBP RYK SALL1 SALL4 SASS6 SERBP1 SERTAD1 SET SF3A1 SFPQ SGO2 SH3KBP1 SHARPIN SHC1 SHCBP1 SHH SHOC2 SIAH2 SIN3A SIN3B SIRT1 SIRT2 SIX1 SKIL SKP1 SKP2 SLC25A3 SLC25A5 SMAD1 SMAD2 SMAD3 SMAD4 SMAD5 SMAD6 SMAD7 SMARCA2 SMARCA4 SMARCA5 SMARCB1 SMARCC1 SMARCC2 SMARCD1 SMARCE1 SMC1A SMC3 SMURF1 SMURF2 SNAP25 SNCA SNU13 SNW1 SOCS1 SOCS3 SOD1 SOX10 SOX2 SOX8 SP1 SPAG5 SPI1 SPRY2 SQSTM1 SRC SRF SRSF1 SRSF3 SRY SSB SSBP2 SSBP3 SSBP4 STAG2 STAT1 STAT3 STAT5A STUB1 STX1A SUFU SUMO1 SUMO2 SUPT5H SUZ12 SYK SYNCRIP SYP TAL1 TARDBP TBK1 TBP TCF12 TCF3 TCF4 TCP1 TFCP2L1 TGFBR1 THRB TIMELESS TLE1 TLE6 TLR4 TLX3 TMOD3 TNFAIP3 TNFRSF1A TP53 TPM1 TRAF2 TRAF3 TRAF6 TRIM25 TRIM28 TRIM63 TRIM69 TSG101 TUBA1A TUBA1B TUBB TUBB2B TUBB3 TUBB4B TUBG1 TUBGCP3 UBB UBC UBE2D3 UBE2I UBE2N UBQLN1 UBTF UHRF1 USP2 VCP VHL VIM VPS18 WDR5 WWP2 WWTR1 XPO1 YAP1 YBX1 YBX3 YWHAB YWHAE YWHAG YWHAQ YWHAZ YY1 ZBTB16 ZFP42 ZFPM1 ZNF292 ZWINT
